Paper: PMC3934130
Source: Rummagene, which extracts columns of genes from supplementary tables. Genes are given as human symbols even where the study used another organism, and not in the table's order.

Column: jrd-59-296.pdf-0-Gene
Genes (6): CXCL1, CCL21, VEGFD, VEGFC, FLT4, LYVE1
